Gene lists read by software from the paper's tables and supplementary files (Rummagene). Names were converted to human gene symbols, whatever the organism studied; row order is not kept.

Genes (46): ABCF1, AKAP1, APOBEC3C, CPEB4, DDX24, DDX3X, DDX59, DDX6, DHX30, EIF3D, EIF3G, EIF3H, EIF4G2, FAM120A, FASTKD2, FASTKD4, FKBP4, FMR1, FTO, FXR1, FXR2, G3BP1, GEMIN5, GRSF1, IGF2BP1, IGF2BP2, IGF2BP3, ILF3, LARP4, LARP7, METAP2, MTPAP, NOL12, PABPC4, PCBP2, PUM1, PUM2, RPS11, RPS3, SERBP1, SND1, SUPV3L1, UCHL5, YBX3, YWHAG, ZNF622
Column: mmc3.xlsx-RBP_enrichment_analysis-RBP

Paper: PMC13809603
